Paper: PMC12700100
Gene lists read by software from the paper's tables and supplementary files (Rummagene). Names were converted to human gene symbols, whatever the organism studied; row order is not kept.

Column: gkaf1397_supplemental_file.pdf-4-qRT-PCR
Genes (12): FOXG1, GAPDH, MAP2, METTL14, METTL3, NANOG, NEUROD1, PAX6, POU5F1, SMARCA2, SOX1, SOX2
